Gene lists read by software from the paper's tables and supplementary files (Rummagene). Names were converted to human gene symbols, whatever the organism studied; row order is not kept.

Genes (17): ACTB, APAF1, B2M, BAX, BCL2A1, CASP10, CASP8, CFLAR, FADD, FAS, GAPDH, PPIA, TNF, TNFAIP3, TNFRSF1A, TNFRSF1B, TRADD
Column: IID3-4-35.nxml--Gene_symbol
Caption: After incubation in the absence or presence of TNF‐α (**1**)  PCR primer sequencesTNFBCL2A1CFLARTNFAIP3APAF1BAXCASP10CASP8FADDFASTNFRSF1ATNFRSF1BTRADDGAPDHACTBB2MPPIA

Paper: PMC4768069
